Paper: PMC10545891 (part 4 of 5)
Gene lists read by software from the paper's tables and supplementary files (Rummagene). Names were converted to human gene symbols, whatever the organism studied; row order is not kept.

Column: CTM2-13-e1429-s002.xls-Table_S6-Unnamed_7
Caption: cells, unbiasedly determined by their gene profiles and canonical markers (Figure 1C and Table **S3**)  Supporting Information  Click here for additional data file
Genes (1779): A2M, A4GALT, ABCA6, ABCA8, ABCF2, ABHD17A, ABHD2, ABL2, ACAA2, ACADVL, ACAN, ACAP2, ACBD6, ACP1, ACSL1, ACSL3, ACTB, ACTN1, ACTN4, ACTR2, ACTR3, ADAM15, ADAM17, ADAMTS1, ADD1, ADD3, ADGRE5, ADIPOR1, ADIPOR2, ADIRF, ADISSP, ADM, ADSS2, AEBP1, AFDN, AFF4, AHI1, AHNAK, AHNAK2, AHR, AIG1, AKAP12, AKAP13, AKAP9, AKIRIN2, AKR1B1, AKT3, ALCAM, ALDH1A3, ALDOA, ALG8, AMOTL1, ANGPTL4, ANKH, ANKHD1, ANKRD10, ANKRD11, ANKRD12, ANKRD13D, ANKRD28, ANO6, ANP32A, ANP32B, ANTXR1, ANXA11, ANXA2, ANXA6, AOPEP, AP1S1, AP2S1, APBB1IP, API5, APLP2, APOD, APOE, APP, ARF1, ARFGEF2, ARGLU1, ARHGAP10, ARHGDIA, ARHGDIB, ARHGEF2, ARID4B, ARID5B, ARL4A, ARL4C, ARL5A, ARL6IP1, ARL6IP4, ARLN, ARMC10, ARPC1A, ARPC1B, ARPC2, ARPC3, ARPC4, ARRDC3, ASAH1, ASH1L, ASL, ASPH, ASPN, ASXL1, ATF3, ATF6, ATF7, ATIC, ATOX1, ATP1A1, ATP1B1, ATP2A2, ATP5F1D, ATP5IF1, ATP5MC2, ATP5MC3, ATP5ME, ATP5MF, ATP5MG, ATP5MJ, ATP5MK, ATP5PD, ATP5PF, ATP5PO, ATP6AP1, ATP6V0E2, ATP6V1B2, ATP6V1F, ATRX, B2M, B4GALT3, BACC1, BAG3, BAMBI, BASP1, BAX, BAZ1B, BAZ2B, BBX, BCAP31, BCAR1, BCKDHA, BCL2, BCL3, BCL7C, BCLAF1, BDH2, BEX3, BFAR, BHLHE40, BHLHE41, BICC1, BICD1, BLOC1S4, BLTP2, BLVRB, BMP8B, BNIP3, BORCS7, BPNT2, BRD2, BRD4, BRI3, BSG, BST2, BTF3, BTG1, BTG2, BTG3, BUB3, BUD23, C11orf96, C12orf75, C1GALT1, C1QBP, C1QTNF1, C1R, C1RL, C1S, C1orf122, C1orf198, C5orf15, C5orf24, C7, C9orf78, CA12, CACYBP, CADPS2, CALCRL, CALD1, CALM1, CALM3, CAMK2N1, CAMSAP2, CANX, CAPG, CAPNS1, CAPZA1, CAPZA2, CAPZB, CAV1, CAV2, CBLB, CBX3, CC2D1A, CCDC12, CCDC47, CCL5, CCN1, CCN2, CCND2, CCND3, CCNH, CCNL1, CCNT1, CCS, CCT3, CCT4, CCT5, CCT6A, CCT8, CD109, CD151, CD164, CD24, CD248, CD37, CD3D, CD3E, CD44, CD46, CD48, CD52, CD53, CD55, CD59, CD63, CD68, CD69, CD7, CD74, CD81, CD9, CDC34, CDC42, CDC42EP1, CDC42EP3, CDC42EP5, CDC42SE1, CDC73, CDH11, CDH19, CDK13, CDK17, CDK2AP2, CDK4, CDKN1A, CDKN1B, CDKN1C, CDKN2A, CDKN2B, CDO1, CDV3, CEBPB, CEBPD, CEBPZ, CENPX, CEP350, CERCAM, CERS2, CFAP36, CFDP1, CFH, CFI, CFL1, CHCHD2, CHD4, CHD9, CHMP1B, CHSY1, CIRBP, CITED2, CITED4, CKAP4, CKLF, CKS1B, CLDN1, CLDN11, CLEC11A, CLEC18A, CLEC2B, CLIC4, CLK1, CLMN, CLN3, CLPP, CLPTM1, CLSTN3, CLTB, CLU, CMPK1, CMTM6, CNIH1, CNIH4, CNN2, CNN3, COBLL1, COL15A1, COL18A1, COL1A1, COL1A2, COL2A1, COL3A1, COL4A1, COL4A2, COL5A1, COL5A2, COL6A1, COL6A2, COL6A3, COL8A1, COL9A3, COLEC12, COLGALT2, COMMD6, COMT, COPA, COPRS, COPS2, COPS5, COPS6, COPS7A, COPZ2, CORO1A, CORO1B, COTL1, COX14, COX17, COX20, COX5A, COX5B, COX6A1, COX6B1, COX7A1, COX7A2, COX7A2L, COX8A, COXFA4, COXFA4L2, CPD, CPE, CPSF6, CPXM1, CRABP2, CREB3L2, CREBRF, CREM, CRIM1, CRIP1, CRIP2, CRISPLD2, CRLS1, CRTAP, CRYAB, CRYBG3, CSDE1, CSNK1D, CSNK1G2, CSRNP1, CST3, CST7, CTBP1, CTDSPL, CTHRC1, CTSA, CTSB, CTSC, CTSD, CTSF, CTSH, CTSK, CTSL, CTSZ, CUTA, CXCL12, CXCR4, CXXC5, CYB5R3, CYBA, CYCS, CYFIP2, CYGB, CYP1B1, CYP27A1, CYP51A1, CYTIP, DAP3, DARS1, DAZAP2, DCN, DCUN1D5, DDAH2, DDIT3, DDIT4, DDR1, DDR2, DDT, DDX17, DDX18, DDX21, DDX24, DDX39A, DDX3X, DDX42, DDX46, DDX5, DDX56, DEPP1, DESI2, DHRSX, DHX36, DIO2, DKK3, DLC1, DNAJA1, DNAJB1, DNAJC2, DNMT1, DPAGT1, DPYSL3, DRAP1, DSG2, DST, DSTN, DUSP1, DUSP2, DUSP23, DUSP4, DUSP5, DUSP6, DYNC1LI2, DYNC2I1, DYNLRB1, EAPP, EBF2, EBPL, ECE1, ECH1, ECHDC1, ECHDC2, ECM1, ECSIT, EDEM3, EDIL3, EEF1A1, EEF2, EFEMP1, EFHD2, EFNA1, EFNB1, EFTUD2, EGFR, EGLN1, EGR1, EGR2, EGR3, EID1, EIF1, EIF2A, EIF2AK1, EIF2AK2, EIF2S2, EIF3B, EIF3E, EIF3F, EIF3H, EIF3K, EIF3L, EIF3M, EIF4A1, EIF4B, EIF4EBP3, EIF5, EIF5A, ELF1, ELF2, ELK3, ELL2, ELOB, EMC7, EMILIN1, EML4, EMP1, EMP2, EMP3, ENDOD1, ENG, ENO1, ENPP1, ENSA, ENTPD2, EPAS1, EPB41L2, EPC1, EPN1, EPRS1, EPS8, ERCC1, ERN1, ERO1A, ERP29, ESYT2, ETS1, ETS2, ETV4, EVL, EXOC4, EXOC7, EXOSC5, EZR, F2R, F3, FADS3, FAM133B, FAM162A, FAM174C, FAM20C, FAM89A, FAP, FASTK, FAT1, FAU, FBL, FBLN1, FBLN2, FBN1, FBXO32, FBXO9, FBXW11, FERMT2, FGFR1, FGL2, FHL1, FHL2, FILIP1L, FKBP4, FKBP5, FKBP7, FLNA, FLOT1, FLRT2, FLT3LG, FMNL2, FMO2, FMOD, FN1, FNBP1, FNBP4, FNDC1, FNDC3B, FNIP1, FOS, FOSB, FOXC1, FOXC2, FOXD1, FOXD2, FOXN3, FOXO1, FOXO3, FOXP1, FOXS1, FRMD4A, FRMD6, FRYL, FRZB, FSTL1, FTH1, FTL, FUNDC2, FUS, FXYD1, FXYD5, FXYD6, FYB1, FYN, FZD1, FZD2, G3BP1, GABARAP, GABARAPL1, GADD45A, GADD45B, GADD45GIP1, GALNT11, GALNT3, GAP43, GAPDH, GART, GAS7, GASK1B, GBA1, GDF15, GEM, GGCT, GGT5, GJA1, GJB2, GLCE, GLG1, GLIPR1, GLOD4, GLS, GLT8D2, GLUD1, GMDS, GMFG, GNAS, GNG2, GNG5, GNL3, GOLGA4, GOLIM4, GOLPH3, GPATCH4, GPC1, GPC3, GPI, GPNMB, GPSM3, GSN, GSTK1, GSTM3, GTF2F1, GTF2H5, GTF2IRD2B, GTF3A, GUCY1B1, GUK1, GULP1, GYPC, H1-0, H1-10, H1-2, H2AZ2, H3-3B, HAPLN1, HBP1, HCLS1, HCST, HDDC2, HDGFL3, HDLBP, HEATR1, HEBP2, HECA, HECTD1, HEXA, HEY1, HEYL, HGS, HIC1, HIF1A, HIGD2A, HILPDA, HINT1, HIPK3, HIVEP2, HLA-A, HLA-B, HLA-C, HLA-DPA1, HLA-DPB1, HLA-DRA, HLA-DRB1, HLA-E, HLA-F, HM13, HMGA1, HMGB2, HMGN3, HNRNPA0, HNRNPA1, HNRNPA3, HNRNPH1, HNRNPU, HNRNPUL1, HOOK3, HOPX, HSF1, HSP90AB1, HSPA1A, HSPA1B, HSPA5, HSPA8, HSPA9, HSPB1, HSPD1, HSPE1, HSPG2, HSPH1, HTRA1, HTRA3, IARS2, ICA1, ICAM1, ICAM3, ICE1, ID2, ID3, ID4, IDH2, IDH3B, IDH3G, IDS, IER2, IER3, IER5L, IFI16, IFI27L2, IFI6, IFITM1, IFITM2, IFNGR1, IFRD1, IFT57, IGF1, IGF2R, IGFBP4, IGFBP5, IGFBP6, IGFBP7, IK, IKBIP, IKZF1, IL2RG, IL32, IL6R, IL6ST, IL7R, ILF2, ILF3, ILK, IMP4, ING1, INPP1, INTS6, IP6K2, IPO9, IQGAP1, IRF1, ISCU, ISG20, ISLR, ITGA1, ITGA10, ITGA3, ITGA5, ITGAV, ITGB1, ITGB2, ITGB4, ITGB5, ITGBL1, ITM2A, ITM2B, ITPR2, IVNS1ABP, JAG1, JMJD1C, JTB, JUN, JUNB, JUND, JUP, KARS1, KCNK12, KCNN4, KCTD12, KDELR1, KDM5B, KDSR, KEAP1, KHDRBS1, KIAA0040, KIAA1217, KIAA1755, KIF22, KLF10, KLF13, KLF2, KLF3, KLF4, KLF6, KLF9, KLRB1, KLRC2, KMT2E, KRT19, KRTCAP2, KTN1, LAMA2, LAMB1, LAMB2, LAMC1, LAMP1, LAMTOR1, LAMTOR2, LAMTOR4, LAMTOR5, LAPTM4A, LAPTM4B, LAPTM5, LARS1, LASP1, LCP1, LCP2, LDHA, LDHB, LEF1, LETMD1, LGALS1, LGALS3, LGALS3BP, LGMN, LHFPL6, LIMA1, LIMCH1, LIMD2, LIME1, LIMS1, LITAF, LMAN1, LMBR1, LMBRD1, LMF2, LMNA, LNPEP, LOXL2, LRP1, LRP10, LRPPRC, LRRFIP1, LSM2, LSM5, LSM8, LSP1, LTAP1, LTB, LTBP1, LTBP2, LTBP3, LTBP4, LTBR, LUC7L, LUC7L3, LUM, LYST, LZTS1, MACF1, MACROH2A1, MAF, MAN2A1, MANF, MAP1A, MAP1B, MAP1LC3A, MAP1LC3B, MAP4, MARCKS, MARCKSL1, MAT2B, MATN2, MBD2, MBNL1, MCC, MCFD2, MCL1, MCUR1, MDFI, MDFIC, MDM2, MEA1, MEAF6, MED10, MED28, MED29, MESD, MET, METAP2, METTL26, MFAP2, MFGE8, MGAT1, MGP, MGST1, MGST3, MIA, MICOS10, MIDN, MIEN1, MIF, MINDY2, MKLN1, MLEC, MLF2, MLXIP, MMP14, MMP2, MMP24OS, MOB1A, MOGS, MORF4L1, MOXD1, MPC1, MPC2, MPG, MPHOSPH10, MPLKIP, MRAS, MRC2, MRPL17, MRPL20, MRPL21, MRPL24, MRPL36, MRPL51, MRPL57, MRPS15, MRPS2, MRPS21, MRPS24, MRPS30, MRPS34, MRPS6, MSN, MT-CO1, MT-CO2, MT-CO3, MT-ND1, MT-ND3, MT-ND4, MT-ND4L, MT-ND5, MT-ND6, MT1E, MT1X, MT2A, MTDH, MTG1, MTHFD2, MTLN, MXRA7, MXRA8, MYADM, MYL9, MYO6, MZT2A, MZT2B, NAA20, NAA38, NACA, NAGK, NAMPT, NAP1L4, NASP, NAV2, NBL1, NBPF15, NCOR2, NDRG1, NDRG2, NDUFA1, NDUFA10, NDUFA12, NDUFA13, NDUFA3, NDUFA7, NDUFAF4, NDUFAF8, NDUFB10, NDUFB11, NDUFB2, NDUFB3, NDUFB5, NDUFB7, NDUFB9, NDUFC1, NDUFC2, NDUFS2, NDUFS5, NDUFV1, NDUFV3, NECTIN2, NEDD9, NEK7, NELFCD, NEU1, NFAT5, NFE2L2, NFIA, NFIC, NFKBIA, NFKBIZ, NGFR, NGRN, NHERF1, NHP2, NICOL1, NID1, NINJ1, NKG7, NKTR, NME1, NME2, NME3, NNMT, NOB1, NOL3, NOL7, NONO, NOP53, NOP58, NOSIP, NOTCH2, NOTCH3, NPC2, NPDC1, NPEPPS, NPM1, NQO2, NR1H3, NR2F2, NR2F6, NR4A1, NR4A2, NRDC, NREP, NRP2, NSA2, NT5C3A, NT5E, NTPCR, NUCB2, NUCLEOLIN, NUDCD3, NUMBL, NUPR1, OAF, OAT, OCIAD2, ODF2L, OFD1, OGFR, OLA1, OLFML2B, OLFML3, OMD, OPTN, OSBPL9, OSMR, P2RY14, P4HTM, PA2G4, PABPC1, PAFAH1B3, PAIP2, PALLD, PAM, PAM16, PAMR1, PAPSS2, PARK7, PAWR, PBRM1, PCBD1, PCF11, PCOLCE, PDAP1, PDCD2, PDCD4, PDCD6, PDE4B, PDE4D, PDE4DIP, PDGFRA, PDGFRB, PDGFRL, PDIA6, PDLIM3, PDLIM4, PDLIM5, PDLIM7, PEAK1, PEBP1, PER1, PERP, PET100, PFDN2, PFDN4, PFDN5, PFKFB3, PFN1, PGF, PGK1, PHACTR2, PHB1, PHC2, PHF20L1, PHGDH, PHIP, PHLDA1, PHLDA3, PHLDB1, PI16, PIGC, PIM3, PKDCC, PKM, PKN2, PLAAT4, PLAC9, PLAUR, PLCG1, PLEC, PLEKHA1, PLIN2, PLIN3, PLK3, PLOD1, PLOD2, PLP2, PLPP1, PLPP3, PLS3, PLSCR4, PLTP, PLXDC1, PLXNB2, PMEPA1, PMF1, PMM2, PMP22, PMPCB, PNISR, PNKD, PNRC1, PODNL1, POGZ, POLD2, POLD4, POLR1H, POLR2A, POLR2G, POLR2J, POLR2J3, POLR2L, POLR2M, POLR3C, POMGNT1, PON2, POP7, POR, PPFIBP1, PPIA, PPME1, PPP1CA, PPP1R10, PPP1R12A, PPP1R14B, PPP1R15A, PPP1R18, PPP1R7, PPP2CB, PPP2R1A, PPT1, PRCP, PRDM1, PRDX4, PRDX5, PRDX6, PRELID1, PRELP, PRKCA, PRNP, PRPF40A, PRPF6, PRPF8, PRR13, PRRC2C, PRRX1, PRSS23, PSMA2, PSMB10, PSMB3, PSMB4, PSMB5, PSMB8, PSMB9, PSMC2, PSMC5, PSMD1, PSMD11, PSMD12, PSMD2, PSMD4, PSME1, PSMG1, PTBP3, PTCH1, PTCH2, PTGDS, PTOV1, PTP4A2, PTPA, PTPN13, PTPN9, PTPRC, PTPRCAP, PTTG1IP, PURA, PWP1, PXYLP1, QPCT, QSOX1, RAB13, RAB24, RAB31, RAB34, RAB9A, RAC2, RACK1, RAD23A, RALBP1, RAMP2, RAP1B, RAPGEF5, RASD1, RASSF2, RB1CC1, RBBP6, RBFOX2, RBIS, RBM25, RBM27, RBM3, RBM39, RBM8A, RBMS1, RBMS3, RBMX, RBP1, RCN1, RCN2, RCN3, RDX, REL, RELB, RESF1, REST, RETREG2, REX1BD, REXO2, RGS1, RGS10, RGS16, RGS2, RGS3, RHEB, RHOB, RHOBTB3, RHOD, RHOG, RIN2, RING1, RND3, RNF114, RNF130, RNF145, RNF157, RNF181, RNF187, RNF213, RNF24, RNMT, RNPS1, RO60, ROCK1, ROCK2, ROMO1, RORA, RP9, RPL10, RPL10A, RPL11, RPL12, RPL13, RPL13A, RPL14, RPL15, RPL17, RPL18, RPL18A, RPL19, RPL21, RPL22, RPL22L1, RPL23, RPL23A, RPL24, RPL26, RPL27A, RPL28, RPL29, RPL3, RPL30, RPL32, RPL34, RPL35, RPL35A, RPL36, RPL36AL, RPL37, RPL37A, RPL39, RPL41, RPL5, RPL6, RPL7, RPL7A, RPL8, RPLP0, RPLP1, RPLP2, RPP21, RPS12, RPS13, RPS14, RPS15, RPS15A, RPS17, RPS18, RPS19, RPS2, RPS20, RPS21, RPS23, RPS24, RPS25, RPS27, RPS27A, RPS27L, RPS28, RPS29, RPS3, RPS3A, RPS4X, RPS4Y1, RPS5, RPS6, RPS7, RPS8, RPS9, RPSA, RRAS, RRM2B, RRP15, RRP1B, RSL1D1, RSL24D1, RSRC2, RSRP1, RTF2, RTN4, RTRAF, RUNX1, RWDD1, S100A1, S100A10, S100A11, S100A13, S100A16, S100A4, S100A6, S1PR3, SAMHD1, SAMSN1, SARAF, SAT1, SAT2, SCAF11, SCAMP3, SCCPDH, SCN7A, SCNM1, SCPEP1, SCRG1, SCUBE3, SDC2, SDCCAG8, SDHD, SEC31A, SEC61B, SEC61G, SEC62, SELENOK, SELENOP, SELENOW, SEM1, SEMA3C, SEPTIN10, SEPTIN6, SEPTIN9, SERF2, SERINC1, SERINC3, SERP1, SERPINA3, SERPINE1, SERPINE2, SERPINF1, SERPING1, SERPINH1, SERTAD1, SERTAD2, SET, SETD5, SF1, SF3A2, SF3B2, SF3B5, SFRP4, SGCB, SH3BGRL3, SH3BP1, SH3D19, SHC1, SHFL, SHISA3, SHMT2, SIN3B, SKAP2, SKIL, SKP1, SLC16A3, SLC1A3, SLC20A1, SLC25A13, SLC25A37, SLC29A1, SLC2A3, SLC2A4RG, SLC35B2, SLC38A2, SLC39A1, SLC39A14, SLC3A2, SLC40A1, SLIRP, SMAD4, SMAP2, SMARCA4, SMARCC2, SMARCE1, SMC3, SMCHD1, SMG1, SMIM19, SMIM26, SMIM29, SMIM3, SMTN, SNAI1, SND1, SNED1, SNORC, SNRNP200, SNRNP70, SNRPB, SNRPD2, SNRPD3, SNRPE, SNRPN, SNX13, SNX3, SNX9, SOCS1, SOCS3, SOD2, SOD3, SON, SORBS3, SOX4, SOX5, SOX9, SPAG9, SPARC, SPARCL1, SPATS2L, SPCS3, SPG21, SPG7, SPIN1, SPOCK1, SPOCK2, SPON2, SPP1, SPR, SPRED1, SPRY4, SPTAN1, SPTSSA, SQSTM1, SREK1, SRGN, SRM, SRP14, SRP9, SRPRA, SRPX, SRPX2, SRRM2, SRSF1, SRSF10, SRSF11, SRSF2, SRSF5, SRSF7, SSBP1, SSBP2, SSPN, SSR2, SSR4, SSRP1, ST13, ST3GAL1, STAG2, STARD13, STARD3NL, STAT1, STAT3, STAT6, STAU1, STK17A, STK17B, STK24, STK38L, STK4, STMP1, STX10, STX16, SUB1, SULF1, SULT1A1, SUMF2, SUMO3, SUN1, SUPT5H, SUZ12, SYF2, SYNE1, SYNE2, SYNGR2, SYPL1, TACC1, TAF10, TAF15, TAF1D, TAF6, TAF7, TALDO1, TANC1, TAX1BP1, TBC1D8, TBCA, TCEA1, TCEAL3, TCEAL4, TCF4, TCN2, TCP1, TEAD1, TECR, TENM2, TENT5A, TF, TFPI, TGFA, TGFB1, TGFB1I1, TGFBI, TGFBR2, TGIF1, THBD, THBS1, THBS2, THY1, TIAM1, TIMP1, TIMP2, TIMP3, TIPRL, TLE5, TM4SF1, TMA7, TMBIM4, TMCO1, TMED4, TMED5, TMED9, TMEM109, TMEM120A, TMEM14B, TMEM14C, TMEM158, TMEM18, TMEM204, TMEM205, TMEM219, TMEM243, TMEM248, TMEM258, TMEM259, TMEM43, TMEM60, TMEM87A, TMEM98, TMEM9B, TMF1, TMSB4X, TMUB1, TNC, TNFAIP3, TNFAIP6, TNFAIP8, TNFRSF11B, TNFRSF12A, TNFRSF21, TNFRSF6B, TNKS2, TNPO1, TNRC6B, TNS1, TNS3, TOMM20, TOMM22, TOMM6, TOP1, TPBG, TPI1, TPM1, TPM2, TPM4, TPR, TPT1, TRA2B, TRADD, TRAPPC1, TRIL, TRIM27, TRIM28, TRIM47, TRIO, TRMT112, TRPM7, TRPS1, TSC22D1, TSC22D3, TSC22D4, TSNAX, TSPAN7, TSPO, TSPYL2, TSR3, TTC19, TUBA1A, TUBA1C, TUBB, TUBB2A, TUBB3, TUBB4B, TUBB6, TUFM, TUSC3, TWF2, TWIST1, TXN2, TXNDC17, UAP1, UBALD2, UBC, UBE2B, UBE2E2, UBE2G2, UBE2H, UBE2L6, UBE2Q1, UBE2S, UBE2V1, UBL5, UBTD1, UBXN1, UBXN4, UCHL5, UFC1, UGDH, UGP2, UHMK1, UPP1, UQCC3, UQCR10, UQCR11, UQCRB, UQCRH, UQCRQ, USE1, USP10, USP3, VAMP5, VAT1, VCAN, VDAC1, VDAC2, VEGFA, VGLL4, VIT, VKORC1, VMP1, VPS13C, VPS35, VPS36, VPS51, VSTM4, VTI1B, WASF2, WBP2, WIPF1, WIPI1, WLS, WSB1, WTAP, WWP2, XBP1, XRCC5, YBX1, YBX3, YIPF3, YIPF5, YME1L1, YPEL5, YWHAH, YWHAQ, YWHAZ, ZBTB20, ZBTB7A, ZC3H15, ZC3H6, ZC3HAV1, ZCCHC7, ZCRB1, ZDHHC4, ZEB2, ZFAND2A, ZFHX4, ZFP36, ZFP36L1, ZFP36L2, ZIC1, ZMAT3, ZMIZ1, ZNF292, ZNF331, ZNF385D, ZNF428, ZNF503, ZNF622, ZNF638, ZNF644, ZNF706

Column: CTM2-13-e1429-s002.xls-Table_S8-Unnamed_0
Caption: cells, unbiasedly determined by their gene profiles and canonical markers (Figure 1C and Table **S3**)  Supporting Information  Click here for additional data file
Genes (800): A1BG, ABRACL, ACADM, ACTN4, ACTR2, ADA2, ADAM19, ADAM28, ADAR, ADD1, ADGRE5, AHCY, AHI1, AKAP13, ALDH2, ALG2, ALOX5AP, ANKRD11, ANKRD12, ANTXR2, ANXA1, AP1S2, APBB1IP, APOBEC3G, APP, AQP3, AREG, ARF4, ARFGAP3, ARHGAP24, ARHGAP9, ARID1B, ARID5A, ARL4C, ARL6IP1, ARLN, ARPC1B, ARPC5, ARRDC2, ATG101, ATP1B3, ATP5F1A, ATP5F1E, ATP5MC2, ATP6V0B, ATP6V0C, ATP6V0D1, ATXN2L, B4GALT1, BACC1, BAG1, BAG6, BANK1, BASP1, BCL11A, BCL3, BHLHE40, BIN2, BIRC6, BLK, BLNK, BPTF, BRI3, BST2, BTAF1, BTG1, BTG2, BTG3, C11orf58, C12orf75, CALR, CANX, CAP1, CAPG, CAPRIN1, CARD11, CAT, CBFA2T3, CBX4, CCDC186, CCDC50, CCDC69, CCDC88A, CCL5, CCN2, CCND2, CCNT1, CCR7, CCT6A, CCT7, CD164, CD19, CD2, CD24, CD27, CD2AP, CD37, CD38, CD3D, CD3E, CD4, CD52, CD59, CD68, CD69, CD7, CD74, CD79A, CD79B, CD82, CD83, CDK2AP1, CDK2AP2, CDKN2D, CDYL, CEBPZ, CENPC, CHCHD2, CHMP1B, CIAO2A, CIAO2B, CIB2, CIITA, CITED2, CKS2, CLEC2B, CLEC4C, CLIC3, CLPTM1L, CLTC, CNPY3, COBLL1, COMMD6, COMT, COPA, COPE, CORO1B, CORO1C, CORO7, COTL1, COX5A, COX7A2L, CPNE1, CRELD2, CREM, CSNK1A1, CST3, CST7, CTSB, CTSC, CTSD, CTSS, CTSZ, CUX1, CXCR3, CXCR5, CYB561A3, CYBA, CYBB, CYTH4, DBI, DCK, DDIT4, DDOST, DDX17, DDX21, DDX24, DDX39B, DDX46, DDX5, DERL3, DHRS7, DIPK2A, DNAJB1, DNAJB6, DNAJB9, DNAJC1, DNAJC3, DNAJC7, DNASE1L3, DNM2, DNTTIP2, DPP7, DSTN, DUSP1, DUSP2, DUSP5, EDEM1, EDF1, EEF1A1, EEF1B2, EEF1D, EEF1G, EEF2, EGLN3, EID1, EIF1, EIF2AK4, EIF2S2, EIF3A, EIF3K, EIF4A1, EIF4A3, EMC7, ENY2, ERCC1, ERLEC1, ERN1, ERP29, ETV3, ETV6, EZR, FAM53C, FAU, FBXW11, FBXW5, FCER1G, FCGRT, FCHSD2, FCMR, FCRL5, FCRLA, FERMT3, FKBP11, FKBP1A, FKBP2, FN1, FNDC3B, FOS, FOSB, FOSL2, FUS, FYB1, FYN, FYTTD1, GABARAP, GADD45A, GAPT, GAS6, GLG1, GLIPR1, GNA12, GNA13, GNA15, GNAS, GNB1, GNG5, GNL3, GOLGB1, GPBP1, GPR183, GPR65, GRN, GRSF1, GSN, GTF2I, GUK1, GZMA, GZMB, H1-10, H3-3A, H3-3B, HCST, HERPUD1, HEXB, HIGD1A, HINT1, HLA-DPA1, HLA-DPB1, HLA-DQA1, HLA-DQB1, HLA-DRA, HLA-DRB1, HLA-DRB5, HM13, HMGB2, HMGN3, HNRNPA3, HNRNPAB, HNRNPC, HNRNPH1, HNRNPM, HNRNPU, HOOK2, HSP90AA1, HSP90AB1, HSP90B1, HSPA1A, HSPA1B, HSPA5, HSPH1, ICAM1, ICAM2, IDH2, IDH3A, IER3, IFI6, IFITM1, IFNAR2, IFRD1, IGF2R, IGFLR1, IL10RA, IL2RG, IL32, IL3RA, IL6ST, IL7R, ILF3, INPP4A, IQGAP2, IRF1, IRF2BP2, IRF4, IRF7, IRF8, ITCH, ITGB2, ITGB7, ITM2A, ITM2C, ITPR2, JAML, JCHAIN, JUN, JUND, KDELR1, KDM4B, KDM6B, KIF5B, KLF10, KLF2, KLRB1, KPNA2, KRT19, KRTCAP2, LAMP1, LAMP5, LAP3, LAPTM5, LAT, LCK, LCP1, LDHA, LDHB, LDLRAD4, LEPROTL1, LGALS3, LGMN, LILRA4, LILRB4, LIMD2, LIME1, LMAN1, LMAN2, LMNA, LPGAT1, LRRC26, LSM3, LSP1, LY86, LYN, M6PR, MACROH2A1, MAD2L2, MALT1, MAN2B1, MANF, MAP1A, MAP2K3, MAP3K2, MAP3K8, MAPKAPK2, MCL1, MDFIC, MEF2C, METRNL, MGAT1, MIDEAS, MIS18BP1, MLEC, MOB1A, MPEG1, MS4A1, MS4A6A, MT-ND6, MTDH, MX1, MXD4, MYADM, MYDGF, MYL12A, MZB1, N4BP2L1, NACA, NADK, NAMPT, NAP1L1, NAPA, NASP, NCKAP1L, NDUFC2, NDUFV2, NEDD8, NFE2L2, NFKB1, NFKBIA, NFKBID, NFKBIZ, NGLY1, NHERF1, NIBAN3, NICOL1, NIPA2, NIPBL, NME3, NOP53, NOP58, NOPCHAP1, NPC2, NR3C1, NR4A3, NUCB1, NUCB2, NUDT22, NUFIP2, OFD1, OGT, OPN3, OPTN, OS9, OSTC, OSTF1, P4HB, PABPC1, PACSIN1, PAIP1, PARK7, PARP8, PARVB, PARVG, PAXX, PBXIP1, PCMTD1, PDE4D, PDIA3, PDIA4, PDIA6, PDLIM1, PFDN5, PFKFB3, PGD, PGLS, PHACTR1, PHB1, PHYKPL, PIK3AP1, PIK3R1, PIM2, PIN1, PKN2, PLAAT3, PLAAT4, PLAC8, PLAUR, PLD4, PLEK, PLP2, PMEPA1, POLB, POLR2A, POMP, PPIA, PPIB, PPM1G, PPM1K, PPP1R10, PPP1R14B, PPP1R16B, PPP1R2, PPP2R5C, PPP4R3A, PRDM1, PRDX3, PRDX4, PRKCB, PRMT9, PRPF40A, PRPF8, PSAP, PSMA2, PSMA4, PSMA6, PSMB10, PSMB2, PTBP3, PTCRA, PTEN, PTGDS, PTGER4, PTMA, PTMS, PTPN1, PTPN2, PTPRCAP, PTPRE, PTPRS, PTRHD1, PYCARD, RAB11FIP1, RAB4B, RABGAP1L, RAC1, RACK1, RALGPS2, RANBP2, RAP1GDS1, RAPGEF1, RASD1, RASGEF1B, RASSF2, RBBP4, RBM17, RBM25, RBM38, RBX1, RCSD1, RFTN1, RGS1, RGS10, RGS11, RGS2, RNASE6, RNASEK, RNASET2, RNF11, RNF130, RNF138, RNF139, RNF149, RNF213, RNF5, RO60, RORA, RPA2, RPL10, RPL10A, RPL11, RPL12, RPL13, RPL13A, RPL14, RPL15, RPL17, RPL18, RPL18A, RPL19, RPL21, RPL22, RPL23A, RPL24, RPL26, RPL27, RPL27A, RPL28, RPL29, RPL3, RPL30, RPL31, RPL32, RPL34, RPL35, RPL35A, RPL36, RPL36A, RPL37, RPL37A, RPL38, RPL39, RPL4, RPL41, RPL5, RPL7, RPL7A, RPL8, RPL9, RPLP1, RPLP2, RPN2, RPS11, RPS12, RPS13, RPS14, RPS15, RPS15A, RPS16, RPS18, RPS2, RPS20, RPS21, RPS23, RPS24, RPS25, RPS27, RPS27A, RPS28, RPS29, RPS3, RPS3A, RPS4X, RPS4Y1, RPS5, RPS6, RPS6KA4, RPS7, RPS8, RPS9, RPSA, RRBP1, RTF2, RTRAF, RUBCN, S100A4, S100A6, SAMHD1, SCAF11, SCAMP2, SCT, SDF2L1, SEC11C, SEC13, SEC14L1, SEC61A1, SEC61B, SEC61G, SEC63, SEL1L, SEL1L3, SELENOH, SELENOS, SELL, SELPLG, SEMA7A, SENP6, SERF2, SERINC3, SERPINB9, SERPINF1, SETD2, SFPQ, SFT2D1, SFT2D2, SH2B3, SH3GLB1, SIVA1, SKAP1, SKAP2, SLAMF7, SLBP, SLC15A4, SLC20A1, SLC25A5, SLC25A6, SLC2A3, SLC38A2, SLC7A5, SMAP2, SMARCA5, SMARCC1, SMC6, SMPD3, SMU1, SND1, SNRNP25, SNX9, SOCS1, SOCS3, SPCS1, SPCS2, SPCS3, SPIB, SPINT2, SPN, SPOCK2, SPPL2A, SRGN, SRP14, SRPRA, SRRM2, SRSF2, SRSF7, SSR1, SSR3, SSR4, ST14, ST6GALNAC4, STAT3, STMN1, STXBP2, SUB1, SULF2, SUMO3, SUPT5H, SWAP70, SYK, SYNE2, SYNGR2, SYPL1, TACC1, TAF15, TAGLN2, TALDO1, TAMALIN, TAP1, TC2N, TCF4, TECR, TGFB1, TGFBI, TGFBR2, THEMIS2, TIMM13, TM9SF2, TMBIM6, TMED10, TMED2, TMEM109, TMEM258, TMEM50A, TMEM59, TNFAIP3, TNFRSF13C, TNFRSF1B, TNFRSF21, TNFSF9, TNRC6B, TOMM7, TOP1, TPM2, TPM4, TPP1, TPR, TPST2, TRABD, TRAF4, TRAM1, TRAPPC1, TRIM44, TSC22D3, TSPAN13, TSPYL2, TTC17, TTC3, TUBB6, TUT4, TXN, TXNDC11, TXNDC15, TXNDC5, TXNIP, TXNL4A, TYROBP, UBA52, UBE2J1, UBE2S, UBE3A, UBL7, UBXN4, UCP2, UGCG, UNC119, UNC93B1, UQCRC1, UQCRH, USP11, USP15, USP36, VAMP8, VAPA, VEGFB, VIM, VPREB3, VSIR, WDFY4, WDR1, XBP1, XRCC5, YME1L1, YPEL5, ZC3HAV1, ZEB2, ZFAT, ZFP36L1, ZMYM2, ZNF10, ZNF292, ZNF331, ZNF394, ZNF706, ZNRF2

Column: CTM2-13-e1429-s002.xls-Table_S8-Unnamed_7
Caption: cells, unbiasedly determined by their gene profiles and canonical markers (Figure 1C and Table **S3**)  Supporting Information  Click here for additional data file
Genes (799): A1BG, ABRACL, ACADM, ACTN4, ACTR2, ADA2, ADAM19, ADAM28, ADAR, ADD1, ADGRE5, AHCY, AHI1, AKAP13, ALDH2, ALG2, ALOX5AP, ANKRD11, ANKRD12, ANTXR2, ANXA1, AP1S2, APBB1IP, APOBEC3G, APP, AQP3, AREG, ARF4, ARFGAP3, ARHGAP24, ARHGAP9, ARID1B, ARID5A, ARL4C, ARL6IP1, ARLN, ARPC1B, ARPC5, ARRDC2, ATG101, ATP1B3, ATP5F1A, ATP5F1E, ATP5MC2, ATP6V0B, ATP6V0C, ATP6V0D1, ATXN2L, B4GALT1, BACC1, BAG1, BAG6, BANK1, BASP1, BCL11A, BCL3, BHLHE40, BIN2, BIRC6, BLK, BLNK, BPTF, BRI3, BST2, BTAF1, BTG1, BTG2, BTG3, C11orf58, C12orf75, CALR, CANX, CAP1, CAPG, CAPRIN1, CARD11, CAT, CBFA2T3, CBX4, CCDC186, CCDC50, CCDC69, CCDC88A, CCL5, CCN2, CCND2, CCNT1, CCR7, CCT6A, CCT7, CD164, CD19, CD2, CD24, CD27, CD2AP, CD37, CD38, CD3D, CD3E, CD4, CD52, CD59, CD68, CD69, CD7, CD74, CD79A, CD79B, CD82, CD83, CDK2AP1, CDK2AP2, CDKN2D, CDYL, CEBPZ, CENPC, CHCHD2, CHMP1B, CIAO2A, CIAO2B, CIB2, CIITA, CITED2, CKS2, CLEC2B, CLEC4C, CLIC3, CLPTM1L, CLTC, CNPY3, COBLL1, COMMD6, COMT, COPA, COPE, CORO1B, CORO1C, CORO7, COTL1, COX5A, COX7A2L, CPNE1, CRELD2, CREM, CSNK1A1, CST3, CST7, CTSB, CTSC, CTSD, CTSS, CTSZ, CUX1, CXCR3, CXCR5, CYB561A3, CYBA, CYBB, CYTH4, DBI, DCK, DDIT4, DDOST, DDX17, DDX21, DDX24, DDX39B, DDX46, DDX5, DERL3, DHRS7, DIPK2A, DNAJB1, DNAJB6, DNAJB9, DNAJC1, DNAJC3, DNAJC7, DNASE1L3, DNM2, DNTTIP2, DPP7, DSTN, DUSP1, DUSP2, DUSP5, EDEM1, EDF1, EEF1A1, EEF1B2, EEF1D, EEF1G, EEF2, EGLN3, EID1, EIF1, EIF2AK4, EIF2S2, EIF3A, EIF3K, EIF4A1, EIF4A3, EMC7, ENY2, ERCC1, ERLEC1, ERN1, ERP29, ETV3, ETV6, EZR, FAM53C, FAU, FBXW11, FBXW5, FCER1G, FCGRT, FCHSD2, FCMR, FCRL5, FCRLA, FERMT3, FKBP11, FKBP1A, FKBP2, FN1, FNDC3B, FOS, FOSB, FOSL2, FUS, FYB1, FYN, FYTTD1, GABARAP, GADD45A, GAPT, GAS6, GLG1, GLIPR1, GNA12, GNA13, GNA15, GNAS, GNB1, GNG5, GNL3, GOLGB1, GPBP1, GPR183, GPR65, GRN, GRSF1, GSN, GTF2I, GUK1, GZMA, GZMB, H1-10, H3-3A, H3-3B, HCST, HERPUD1, HEXB, HIGD1A, HINT1, HLA-DPA1, HLA-DPB1, HLA-DQA1, HLA-DQB1, HLA-DRA, HLA-DRB1, HLA-DRB5, HM13, HMGB2, HMGN3, HNRNPA3, HNRNPAB, HNRNPC, HNRNPH1, HNRNPM, HNRNPU, HOOK2, HSP90AA1, HSP90AB1, HSP90B1, HSPA1A, HSPA1B, HSPA5, HSPH1, ICAM1, ICAM2, IDH2, IDH3A, IER3, IFI6, IFITM1, IFNAR2, IFRD1, IGF2R, IGFLR1, IL10RA, IL2RG, IL32, IL3RA, IL6ST, IL7R, ILF3, INPP4A, IQGAP2, IRF1, IRF2BP2, IRF4, IRF7, IRF8, ITCH, ITGB2, ITGB7, ITM2A, ITM2C, ITPR2, JAML, JCHAIN, JUN, JUND, KDELR1, KDM4B, KDM6B, KIF5B, KLF10, KLF2, KLRB1, KPNA2, KRT19, KRTCAP2, LAMP1, LAMP5, LAP3, LAPTM5, LAT, LCK, LCP1, LDHA, LDHB, LDLRAD4, LEPROTL1, LGALS3, LGMN, LILRA4, LILRB4, LIMD2, LIME1, LMAN1, LMAN2, LMNA, LPGAT1, LRRC26, LSM3, LSP1, LY86, LYN, M6PR, MACROH2A1, MAD2L2, MALT1, MAN2B1, MANF, MAP1A, MAP2K3, MAP3K2, MAP3K8, MAPKAPK2, MCL1, MDFIC, MEF2C, METRNL, MGAT1, MIDEAS, MIS18BP1, MLEC, MOB1A, MPEG1, MS4A1, MS4A6A, MT-ND6, MTDH, MX1, MXD4, MYADM, MYDGF, MYL12A, MZB1, N4BP2L1, NACA, NADK, NAMPT, NAP1L1, NAPA, NASP, NCKAP1L, NDUFC2, NDUFV2, NEDD8, NFE2L2, NFKB1, NFKBIA, NFKBID, NFKBIZ, NGLY1, NHERF1, NIBAN3, NICOL1, NIPA2, NIPBL, NME3, NOP53, NOP58, NOPCHAP1, NPC2, NR3C1, NR4A3, NUCB1, NUCB2, NUDT22, NUFIP2, OFD1, OGT, OPN3, OPTN, OS9, OSTC, OSTF1, P4HB, PABPC1, PACSIN1, PAIP1, PARK7, PARP8, PARVB, PARVG, PAXX, PBXIP1, PCMTD1, PDE4D, PDIA3, PDIA4, PDIA6, PDLIM1, PFDN5, PFKFB3, PGD, PGLS, PHACTR1, PHB1, PHYKPL, PIK3AP1, PIK3R1, PIM2, PIN1, PKN2, PLAAT3, PLAAT4, PLAC8, PLAUR, PLD4, PLEK, PLP2, PMEPA1, POLB, POLR2A, POMP, PPIA, PPIB, PPM1G, PPM1K, PPP1R10, PPP1R14B, PPP1R16B, PPP1R2, PPP2R5C, PPP4R3A, PRDM1, PRDX3, PRDX4, PRKCB, PRMT9, PRPF40A, PRPF8, PSAP, PSMA2, PSMA4, PSMA6, PSMB10, PSMB2, PTBP3, PTCRA, PTEN, PTGDS, PTGER4, PTMA, PTMS, PTPN1, PTPN2, PTPRCAP, PTPRE, PTPRS, PTRHD1, PYCARD, RAB11FIP1, RAB4B, RABGAP1L, RAC1, RACK1, RALGPS2, RANBP2, RAP1GDS1, RAPGEF1, RASD1, RASGEF1B, RASSF2, RBBP4, RBM17, RBM25, RBM38, RBX1, RCSD1, RFTN1, RGS1, RGS10, RGS2, RNASE6, RNASEK, RNASET2, RNF11, RNF130, RNF138, RNF139, RNF149, RNF213, RNF5, RO60, RORA, RPA2, RPL10, RPL10A, RPL11, RPL12, RPL13, RPL13A, RPL14, RPL15, RPL17, RPL18, RPL18A, RPL19, RPL21, RPL22, RPL23A, RPL24, RPL26, RPL27, RPL27A, RPL28, RPL29, RPL3, RPL30, RPL31, RPL32, RPL34, RPL35, RPL35A, RPL36, RPL36A, RPL37, RPL37A, RPL38, RPL39, RPL4, RPL41, RPL5, RPL7, RPL7A, RPL8, RPL9, RPLP1, RPLP2, RPN2, RPS11, RPS12, RPS13, RPS14, RPS15, RPS15A, RPS16, RPS18, RPS2, RPS20, RPS21, RPS23, RPS24, RPS25, RPS27, RPS27A, RPS28, RPS29, RPS3, RPS3A, RPS4X, RPS4Y1, RPS5, RPS6, RPS6KA4, RPS7, RPS8, RPS9, RPSA, RRBP1, RTF2, RTRAF, RUBCN, S100A4, S100A6, SAMHD1, SCAF11, SCAMP2, SCT, SDF2L1, SEC11C, SEC13, SEC14L1, SEC61A1, SEC61B, SEC61G, SEC63, SEL1L, SEL1L3, SELENOH, SELENOS, SELL, SELPLG, SEMA7A, SENP6, SERF2, SERINC3, SERPINB9, SERPINF1, SETD2, SFPQ, SFT2D1, SFT2D2, SH2B3, SH3GLB1, SIVA1, SKAP1, SKAP2, SLAMF7, SLBP, SLC15A4, SLC20A1, SLC25A5, SLC25A6, SLC2A3, SLC38A2, SLC7A5, SMAP2, SMARCA5, SMARCC1, SMC6, SMPD3, SMU1, SND1, SNRNP25, SNX9, SOCS1, SOCS3, SPCS1, SPCS2, SPCS3, SPIB, SPINT2, SPN, SPOCK2, SPPL2A, SRGN, SRP14, SRPRA, SRRM2, SRSF2, SRSF7, SSR1, SSR3, SSR4, ST14, ST6GALNAC4, STAT3, STMN1, STXBP2, SUB1, SULF2, SUMO3, SUPT5H, SWAP70, SYK, SYNE2, SYNGR2, SYPL1, TACC1, TAF15, TAGLN2, TALDO1, TAMALIN, TAP1, TC2N, TCF4, TECR, TGFB1, TGFBI, TGFBR2, THEMIS2, TIMM13, TM9SF2, TMBIM6, TMED10, TMED2, TMEM109, TMEM258, TMEM50A, TMEM59, TNFAIP3, TNFRSF13C, TNFRSF1B, TNFRSF21, TNFSF9, TNRC6B, TOMM7, TOP1, TPM2, TPM4, TPP1, TPR, TPST2, TRABD, TRAF4, TRAM1, TRAPPC1, TRIM44, TSC22D3, TSPAN13, TSPYL2, TTC17, TTC3, TUBB6, TUT4, TXN, TXNDC11, TXNDC15, TXNDC5, TXNIP, TXNL4A, TYROBP, UBA52, UBE2J1, UBE2S, UBE3A, UBL7, UBXN4, UCP2, UGCG, UNC119, UNC93B1, UQCRC1, UQCRH, USP11, USP15, USP36, VAMP8, VAPA, VEGFB, VIM, VPREB3, VSIR, WDFY4, WDR1, XBP1, XRCC5, YME1L1, YPEL5, ZC3HAV1, ZEB2, ZFAT, ZFP36L1, ZMYM2, ZNF10, ZNF292, ZNF331, ZNF394, ZNF706, ZNRF2
